Paper: PMC12106397
Gene lists read by software from the paper's tables and supplementary files (Rummagene). Names were converted to human gene symbols, whatever the organism studied; row order is not kept.

Column: Table1.xlsx-Table_S6-Tag
Genes (206): AADACL2, ADAMTS18, ADGRB3, AKAP12, AVPR1B, B3GALT1, BPIFB4, BPIFC, C1QTNF4, C2orf72, C4BPA, C5orf46, C6orf15, CA8, CALB1, CAMK2B, CARD18, CCNA1, CD177, CD36, CDH12, CDH22, CDSN, CEACAM16, CFTR, CHGA, CLDN2, CLEC2L, CNFN, CNTN3, CPNE6, CPS1, CRCT1, CSAG1, CTNNA2, CXCL5, CYP21A2, CYP4F8, DDC, DEFB4A, DMRT3, DPYSL5, DSG4, DYNAP, EDN3, EN1, EPHA5, EPHA7, ERICH3, F7, FABP2, FABP4, FABP7, FAM228A, FAM25A, FAM43B, FBN3, FCN2, FGB, FOXN4, FYB2, GABRB2, GABRG3, GALNT16, GALNT9, GAST, GATA4, GLYATL1, HEPACAM2, HMGCS2, HNF1B, IGFL3, IL36A, IL36B, IL36RN, IL38, INSL4, IVL, KANK4, KCNA1, KCNB2, KLK12, KLK14, KLK2, KLK3, KLK7, KLK9, KPLCE, KPRP, KRT1, KRT10, KRT24, KRT6C, KRT75, KRT78, KRTDAP, LBP, LCE1E, LCE3A, LCE3D, LCE3E, LHFPL3, LHFPL4, LIX1, LRCOL1, LRRC14B, LY6G6C, MAEL, MAGEA10, MKX, MTUS2, MUCL1, MYBPC1, MYH6, MYRIP, NEFM, NEU4, NEUROD2, NLRP11, NOL4, NRXN1, NTS, NXF3, ODAPH, OVCH2, PCDHB2, PCDHB3, PCDHB8, PCP4, PCSK2, PENK, PGM5, PI3, PIK3C2G, PIWIL1, PKNOX2, PLCB4, PMP2, PNMA5, PNMT, POU6F2, PPBP, PPP1R1B, PRR9, PSG4, PSORS1C2, PTX3, PTX4, RAX, RDH12, REG4, RPE65, RPTN, RTL9, S100A7A, SCGB2A1, SERPINB12, SHH, SIX3, SLAMF9, SLC16A12, SLC1A6, SLC25A48, SLC26A3, SLC28A2, SLC5A8, SLC6A20, SLITRK2, SLURP1, SMIM24, SMTNL2, SNAP91, SNCB, SOX17, SPATA21, SPINK1, SPINK13, SPOCK3, SPRR1A, SPRR1B, SPRR2A, SPRR2B, SPRR2D, SPRR2E, SPRR2F, SPRR2G, SPRR4, SPX, SST, SYCE1, TDRD12, TFF2, TGM3, TKTL1, TLX1, TMEM100, TMEM179, TMEM213, TRIM71, TSKS, TYRP1, WFDC12, ZCCHC12, ZDHHC22, ZFP57, ZG16

Column: Table1.xlsx-Table_S7-gene_id
Genes (594): ABCA13, ABCC3, ABCC6, ABLIM2, ABO, ACE2, ACKR3, ACOT4, ACR, ADAM12, ADAM23, ADAMDEC1, ADGRG3, ADGRG5, ADM2, ADORA1, ADRA2A, AGR2, AGR3, AIFM3, ALDH3B1, AMTN, ANKRD18A, ANKRD2, ANKRD34B, ANOS1, AOC1, AP1S3, AP3B2, APBA2, APOC1, APOE, ARG1, ARHGEF16, ARL9, ARMC3, ASB10, ASPRV1, AVP, B3GALT5, BAALC, BARX1, BBOX1, BCAS1, BHMT, BLACAT1, BMP7, BMP8B, BSPRY, C2, C21orf58, C2CD4A, C2orf15, C4A, C4B, C5orf46, C6orf141, CACNG4, CADPS, CAPN13, CAPN14, CAPN8, CASKIN1, CBX2, CCDC160, CCDC198, CCDC60, CCDC78, CCL11, CCL22, CCNI2, CD180, CD19, CD207, CD79A, CDH2, CELSR2, CELSR3, CENPM, CENPU, CFAP144, CFAP221, CFAP276, CFAP65, CFAP99, CFTR, CHAD, CHD9NB, CHGB, CHL1, CHST6, CIBAR2, CIMIP1, CIMIP2B, CLDN10, CLDN20, CLDN23, CLDN3, CLDN8, CLIC6, CLUL1, CNTN3, COCH, COL10A1, COL1A1, COL1A2, COL3A1, COL8A1, COL9A2, COMP, CORO2A, COX6B2, CP, CRABP2, CREG2, CRYBB2, CRYM, CSMD2, CST2, CST6, CT83, CTHRC1, CXCL13, CXCL6, CYP2C8, CYP2S1, CYP4B1, CYP4F8, CYP4X1, DAGLA, DAPL1, DERL3, DHDH, DIO2, DIRAS2, DISP2, DKK1, DKK2, DLX5, DLX6, DMBT1, DMKN, DMRTA2, DNAJC22, DNM1, DOC2A, DPEP1, DRC1, DSG4, DTHD1, DUOX2, DUSP4, E2F1, EDAR, EDN3, ELAPOR1, EML5, EML6, ENC1, ENPP5, ENTPD3, ENTREP2, EPCAM, EPHX4, EPX, EPYC, ERLN, ERMP1, ERN2, EYA2, EZH2, F2RL2, FA2H, FABP4, FAM167A, FBLN2, FBN3, FBP1, FBXO27, FCGBP, FCN3, FCRL5, FCRLA, FHOD3, FIBCD1, FLACC1, FOXA1, FOXA2, FOXC2, FOXE1, FOXJ1, FOXQ1, FOXS1, FRMPD3, FRMPD4, FSD1, FSTL4, FUT6, FUT7, FXYD1, FYB2, FZD10, GABRE, GABRP, GABRQ, GAD1, GALNT12, GALNT5, GAS2L2, GATA3, GCLM, GCSAML, GDA, GLI1, GLYATL2, GMNC, GOLGA8T, GOLT1A, GP6, GPC2, GPR143, GPR160, GPRC5A, GRIA4, GRIN1, GRM8, H2AC13, H2BC11, H4C15, HBA1, HBA2, HBB, HCAR1, HHIP, HHIPL2, HKDC1, HLA-G, HMGB3, HNF4A, HOMER2, HOXB5, HRK, HSH2D, HSPA2, HSPA6, ID4, IDH2, IDO1, IFITM10, IGF2BP1, IGFBPL1, IGLL5, IGSF5, IL10, IL17RB, IL18, IL22RA2, IL33R, ILDR1, INA, INKA2, IRAG2, IRF5, IRX3, IRX4, IRX5, ISM1, KCNA2, KCNC3, KCNJ16, KCNK10, KCNN4, KDELR3, KIAA0319, KIAA1210, KIF26B, KLHDC7A, KLHL35, KLRF2, KRT13, KRT19, KRT4, KRT7, KRT8, KRT86, KRTAP5-1, LAMP5, LBX2, LCN6, LDHC, LDLRAD1, LGR5, LHFPL4, LHX2, LIME1, LIPJ, LLGL2, LMO1, LOC102724023, LOC124904411, LOX, LPAR2, LRATD1, LRP2, LRRC15, LRRN1, LRRTM4, LTB, LY9, LYPD6B, M1AP, MAB21L4, MAFF, MANEAL, MAP3K19, MATN4, MB, MCIDAS, MECOM, MEFV, MEI1, MGST1, MINAR1, MIXL1, MKRN2OS, MLC1, MLXIPL, MME, MMP11, MMP13, MMP27, MMP7, MNX1, MOCOS, MOGAT2, MSLN, MSX2, MT1F, MT1G, MTARC1, MUC1, MUC16, MUC20, MUC21, MUC3A, MUC4, MXRA5, MYB, MYCN, MYH14, MYLK2, MYO3A, MYO5B, MYRFL, NCAM2, NCMAP, NEBL, NEK10, NGB, NKAIN4, NKD2, NLRP7, NOS1AP, NQO1, NRG4, NTM, NTRK1, NTSR1, NUGGC, NUP210, NUSAP1, NWD1, NXF3, OLAH, OLR1, OR2B6, OR7D2, OSBP2, OVOL2, OVOL3, P2RY2, P4HA3, PADI1, PADI2, PANX2, PAX6, PAX8, PCDH8, PCP4L1, PGD, PIGR, PIK3C2G, PKD2L2, PKP2, PLAAT1, PLAC8, PLCH1, PLEKHA6, PLEKHA7, PLEKHG6, PLEKHG7, PLEKHS1, PLPP2, PODXL2, POU2AF1, POU2AF2, POU4F1, POU5F1, PPP1R36, PRAG1, PRC1, PRPH, PRR15, PRR15L, PRSS12, PRSS36, PSCA, PTPN20, PTPRQ, PYCR1, RAB11FIP4, RAB15, RAP1GAP, RAPGEF3, RARRES1, RASEF, RASSF10, RASSF6, RBFOX1, RGS13, RGS4, RHCE, RHPN1, RHPN2, RIPK3, RIPPLY3, RMI2, RND1, RNF128, RNF157, RNF17, RNF183, RNFT2, ROPN1B, RORC, ROS1, RP1, RSPH1, RTKN2, SACK1E, SALL3, SALL4, SAPCD2, SBK1, SCAMP5, SCARA5, SCNN1A, SCNN1G, SDR42E2, SDS, SEPTIN3, SERPINA1, SEZ6L2, SFRP2, SH2D4A, SH2D4B, SHANK2, SHCBP1L, SHROOM2, SIDT1, SIGLEC15, SIGLEC16, SIGLEC6, SIRPB2, SLC12A8, SLC13A4, SLC13A5, SLC15A2, SLC16A12, SLC17A9, SLC18A2, SLC1A6, SLC24A2, SLC27A2, SLC30A10, SLC34A2, SLC39A5, SLC44A4, SLC5A5, SLC7A11, SLC7A4, SLC9A2, SLC9A7, SLCO4A1, SLFN13, SMCO3, SMIM22, SMOC1, SOST, SOWAHA, SOWAHB, SOX11, SOX2, SOX21, SOX30, SOX9, SPACA4, SPIB, SPMIP1, SPX, SRCIN1, SRD5A2, SRRM5, ST6GAL2, ST6GALNAC5, STMN2, STMND1, STOML3, SULF1, SULT1B1, SULT4A1, SUSD4, SV2B, SYCP2, SYK, SYNE4, SYNGR3, SYT17, SYT5, TBX18, TCF24, TCF7, TCHH, TCN1, TEDDM1, TEX101, TFR2, TG, THY1, TJP3, TLR5, TLX3, TM6SF2, TMC4, TMC5, TMEM119, TMEM169, TMEM238, TMEM37, TMEM59L, TMIGD3, TMPRSS2, TMT1B, TNFRSF17, TNFSF11, TNFSF15, TNFSF4, TPBGL, TPSD1, TPTE2, TRIM17, TRIM31, TRPV4, TRPV6, TSBP1, TSPAN1, TTC6, TTC9, TTLL10, TUBA4B, TYMS, UCP2, UGT2B7, ULBP1, UNC5B, UNC93B1, UPK2, VCAN, VGLL1, VIPR1, VNN2, VTCN1, VWA2, VWA3B, WDR76, WFDC2, WNK2, WNK3, WNT3, YBX2, YY2, ZMYND10, ZNF365, ZNF488

Column: Table1.xlsx-Table_S7-gene_name
Genes (596): ABCA13, ABCC3, ABCC6, ABLIM2, ABO, ACE2, ACKR3, ACOT4, ACR, ADAM12, ADAM23, ADAMDEC1, ADGRG3, ADGRG5, ADM2, ADORA1, ADRA2A, AGR2, AGR3, AIFM3, ALDH3B1, AMTN, ANKRD18A, ANKRD2, ANKRD34B, ANOS1, AOC1, AP1S3, AP3B2, APBA2, APOC1, APOE, ARG1, ARHGEF16, ARL9, ARMC3, ASB10, ASPRV1, AVP, B3GALT5, BAALC, BARX1, BBOX1, BCAS1, BHMT, BLACAT1, BMP7, BMP8B, BSPRY, C2, C21orf58, C2CD4A, C2orf15, C4A, C4B, C5orf46, C6orf141, CACNG4, CADPS, CAPN13, CAPN14, CAPN8, CASKIN1, CAST, CBX2, CCDC160, CCDC198, CCDC60, CCDC78, CCL11, CCL22, CCNI2, CD180, CD19, CD207, CD79A, CDH2, CELSR2, CELSR3, CENPM, CENPU, CFAP144, CFAP221, CFAP276, CFAP65, CFAP99, CFTR, CHAD, CHGB, CHL1, CHST6, CIBAR2, CIMIP1, CIMIP2B, CLDN10, CLDN20, CLDN23, CLDN3, CLDN8, CLIC6, CLUL1, CNTN3, COCH, COL10A1, COL1A1, COL1A2, COL3A1, COL8A1, COL9A2, COMP, CORO2A, COX6B2, CP, CRABP2, CREG2, CRYBB2, CRYM, CSMD2, CST2, CST6, CT83, CTHRC1, CXCL13, CXCL6, CYP2C8, CYP2S1, CYP4B1, CYP4F8, CYP4X1, DAGLA, DAPL1, DERL3, DHDH, DIO2, DIRAS2, DISP2, DKK1, DKK2, DLX5, DLX6, DMBT1, DMKN, DMRTA2, DNAJC22, DNM1, DOC2A, DPEP1, DRC1, DSG4, DTHD1, DUOX2, DUSP4, E2F1, EDAR, EDN3, ELAPOR1, EML5, EML6, ENC1, ENPP5, ENTPD3, ENTREP2, EPCAM, EPHX4, EPX, EPYC, ERLN, ERMP1, ERN2, EYA2, EZH2, F2RL2, FA2H, FABP4, FAM167A, FBLN2, FBN3, FBP1, FBXO27, FCGBP, FCN3, FCRL5, FCRLA, FHOD3, FIBCD1, FLACC1, FOXA1, FOXA2, FOXC2, FOXE1, FOXJ1, FOXQ1, FOXS1, FRMPD3, FRMPD4, FSD1, FSTL4, FUT6, FUT7, FXYD1, FYB2, FZD10, GABRE, GABRP, GABRQ, GAD1, GALNT12, GALNT5, GAS2L2, GATA3, GCLM, GCSAML, GDA, GLI1, GLYATL2, GMNC, GOLGA8T, GOLT1A, GP6, GPC2, GPR143, GPR160, GPRC5A, GRIA4, GRIN1, GRM8, H2AC13, H2BC11, H4C15, HBA1, HBA2, HBB, HCAR1, HHIP, HHIPL2, HKDC1, HLA-G, HMGB3, HNF4A, HOMER2, HOXB5, HRK, HSH2D, HSPA2, HSPA6, ID4, IDH2, IDO1, IFITM10, IGF2BP1, IGFBPL1, IGLL5, IGSF5, IL10, IL17RB, IL18, IL22RA2, IL33R, ILDR1, INA, INKA2, IRAG2, IRF5, IRX3, IRX4, IRX5, ISM1, KCNA2, KCNC3, KCNJ16, KCNK10, KCNN4, KDELR3, KIAA0319, KIAA1210, KIF26B, KLHDC7A, KLHL35, KLRF2, KRT13, KRT19, KRT4, KRT7, KRT8, KRT86, KRTAP5-1, LAMP5, LBX2, LCN6, LDHC, LDLRAD1, LGR5, LHFPL4, LHX2, LIME1, LIPJ, LLGL2, LMO1, LOC102724023, LOX, LPAR2, LRATD1, LRP2, LRRC15, LRRN1, LRRTM4, LTB, LY9, LYPD6B, M1AP, MAB21L4, MAFF, MANEAL, MAP3K19, MATN4, MB, MCIDAS, MECOM, MEFV, MEI1, MGST1, MINAR1, MIXL1, MKRN2OS, MLC1, MLXIPL, MME, MMP11, MMP13, MMP27, MMP7, MNX1, MOCOS, MOGAT2, MSLN, MSX2, MT1F, MT1G, MTARC1, MUC1, MUC16, MUC20, MUC21, MUC3A, MUC4, MXRA5, MYB, MYCN, MYH14, MYLK2, MYO3A, MYO5B, MYRFL, NCAM2, NCMAP, NEBL, NEK10, NGB, NKAIN4, NKD2, NLRP7, NOS1AP, NPBWR1, NQO1, NRG4, NTM, NTRK1, NTSR1, NUGGC, NUP210, NUSAP1, NWD1, NXF3, OLAH, OLR1, OR2B6, OR7D2, OSBP2, OVOL2, OVOL3, P2RY2, P4HA3, PADI1, PADI2, PAK6, PANO1, PANX2, PAX6, PAX8, PCDH8, PCP4L1, PGD, PIGR, PIK3C2G, PKD2L2, PKP2, PLAAT1, PLAC8, PLCH1, PLEKHA6, PLEKHA7, PLEKHG6, PLEKHG7, PLEKHS1, PLPP2, PODXL2, POU2AF1, POU2AF2, POU4F1, POU5F1, PPP1R36, PRAG1, PRC1, PRPH, PRR15, PRR15L, PRSS12, PRSS36, PSCA, PTPN20, PTPRQ, PYCR1, RAB11FIP4, RAB15, RAP1GAP, RAPGEF3, RARRES1, RASEF, RASSF10, RASSF6, RBFOX1, RGS13, RGS4, RHCE, RHPN1, RHPN2, RIPK3, RIPPLY3, RMI2, RND1, RNF128, RNF157, RNF17, RNF183, RNFT2, ROPN1B, RORC, ROS1, RP1, RSPH1, RTKN2, SACK1E, SALL3, SALL4, SAPCD2, SBK1, SCAMP5, SCARA5, SCNN1A, SCNN1G, SDR42E2, SDS, SEPTIN3, SERPINA1, SEZ6L2, SFRP2, SH2D4A, SH2D4B, SHANK2, SHCBP1L, SHROOM2, SIDT1, SIGLEC15, SIGLEC16, SIGLEC6, SIRPB2, SLC12A8, SLC13A4, SLC13A5, SLC15A2, SLC16A12, SLC17A9, SLC18A2, SLC1A6, SLC24A2, SLC27A2, SLC30A10, SLC34A2, SLC39A5, SLC44A4, SLC5A5, SLC7A11, SLC7A4, SLC9A2, SLC9A7, SLCO4A1, SLFN13, SMCO3, SMIM22, SMOC1, SOST, SOWAHA, SOWAHB, SOX11, SOX2, SOX21, SOX30, SOX9, SPACA4, SPIB, SPMIP1, SPX, SRCIN1, SRD5A2, SRRM5, ST6GAL2, ST6GALNAC5, STMN2, STMND1, STOML3, SULF1, SULT1B1, SULT4A1, SUSD4, SV2B, SYCP2, SYK, SYNE4, SYNGR3, SYT17, SYT5, TBX18, TCF24, TCF7, TCHH, TCN1, TEDDM1, TEX101, TFR2, TG, THY1, TJP3, TLR5, TLX3, TM6SF2, TMC4, TMC5, TMEM119, TMEM169, TMEM238, TMEM37, TMEM59L, TMIGD3, TMPRSS2, TMT1B, TNFRSF17, TNFSF11, TNFSF15, TNFSF4, TPBGL, TPSD1, TPTE2, TRIM17, TRIM31, TRPV4, TRPV6, TSBP1, TSPAN1, TTC6, TTC9, TTLL10, TUBA4B, TYMS, UCP2, UGT2B7, ULBP1, UNC5B, UNC93B1, UPK2, VCAN, VGLL1, VIPR1, VNN2, VTCN1, VWA2, VWA3B, WDR76, WFDC2, WNK2, WNK3, WNT3, YBX2, YY2, ZMYND10, ZNF365, ZNF488
